Source: Rummagene, which extracts columns of genes from supplementary tables. Genes are given as human symbols even where the study used another organism, and not in the table's order.

Genes (19): ABL1, AKT1, ALK, ANXA1, APAF1, AR, ARAF, AURKA, CTNNB1, DAPK2, ESR1, FGF10, FGFR2, KIF14, RARA, RIPK1, TGFB2, TLR3, TNF
Column: CYTO-97-70-s004.docx-0-Name
Caption: in which 19 genes were relevant to cancer (Fig. 4a and Supporting Information Table **S3**)  Supplementary Table 3 Associated Genes with Cancers  Click here for additional data file

Paper: PMC7004076
